Source: Rummagene, which extracts columns of genes from supplementary tables. Genes are given as human symbols even where the study used another organism, and not in the table's order.

Genes (154): AHNAK2, ANLN, APOC1, ASF1B, ASPM, ATAD2, AURKA, AURKB, BIRC5, BUB1, BUB1B, C1QTNF6, CA9, CALML3, CCNA2, CCNB1, CCNB2, CDC20, CDC45, CDC6, CDCA2, CDCA3, CDCA5, CDCA8, CDH3, CDK1, CDKN2A, CDT1, CENPF, CENPU, CEP55, CKS2, COL10A1, COL11A1, COL17A1, COL23A1, COL7A1, COMP, COXFA4L2, CST1, CTHRC1, DEPDC1, DLGAP5, DTL, E2F1, ECT2, EGLN3, EPN3, ESM1, ESRP1, ETV4, EXO1, EZH2, FAM111B, FANCI, FAT2, FEN1, FOXM1, GINS1, GJB2, GRHL2, GTSE1, HILPDA, HJURP, HMGB3, HMMR, HS6ST2, IGSF9, IQGAP3, KIF11, KIF14, KIF18B, KIF20A, KIF23, KIF2C, KIF4A, KIFC1, KLK6, KPNA2, LAD1, LMNB1, MAD2L1, MCM10, MCM2, MCM4, MELK, MFAP2, MKI67, MMP1, MMP11, MMP13, MMP9, MS4A15, MYBL2, NCAPH, NDC80, NECTIN4, NEK2, NME1, NUSAP1, NXPH4, PAFAH1B3, PAQR4, PBK, PCLAF, PITX1, PKMYT1, PLK1, PRAME, PRC1, PROM2, PRR15, PSAT1, PTTG1, PYCR1, RAB25, RACGAP1, RCC1, RECQL4, RRM2, S100A2, SAPCD2, SERPINB5, SIM2, SLC2A1, SLC7A5, SPAG5, SPP1, SPTBN2, STC2, STRA6, SUSD4, SYT7, TACC3, TFAP2A, TK1, TMEM132A, TMPRSS4, TNS4, TOP2A, TP63, TPX2, TRIB3, TRIM29, TRIP13, TROAP, TTK, TUBB3, TYMS, UBE2C, UBE2S, UBE2T, UHRF1, ZWINT
Column: thnov07p2888s3.docx-0-Name
Caption: Supplementary table (S6-S7)  Click here for additional data file

Genes (344): ABCA6, ABCA8, ABCA9, ABCG2, ABI3BP, ACACB, ACADL, ACKR1, ACP3, ACTG2, ADAMTS5, ADAMTS8, ADAMTSL4, ADGRD1, ADGRF1, ADH1A, ADH1B, ADH1C, ADIPOQ, ADRB2, AKR1C2, ALDH1A2, ANGPT1, ANGPTL1, ANGPTL7, ANK2, ANKRD29, ANXA3, AOC3, AOX1, AQP2, AQP4, AQP6, AQP7, ARHGEF15, ATOH8, ATP1A2, ATP6V0A4, ATP6V0D2, ATP6V1B1, BTNL9, C14orf132, C14orf180, C16orf89, C1QTNF7, C7, CA4, CACNA2D2, CALB1, CASR, CAV2, CAVIN2, CBX7, CCBE1, CCDC69, CCL14, CCL21, CCN5, CD300LG, CD36, CDO1, CES1, CFD, CFL2, CFTR, CGNL1, CHL1, CHRDL1, CLCNKA, CLCNKB, CLDN10, CLDN16, CLDN19, CLDN5, CLDN8, CLEC14A, CLEC3B, CLIC5, CNN1, CNTN1, COL4A6, COL6A6, CPAMD8, CPED1, CRHBP, CRTAC1, CRYAB, CWH43, CXCL12, CXCL14, CXCL2, CYP4B1, CYYR1, DAAM2, DENND2A, DES, DIPK2B, DMD, DMRT2, DNASE1L3, DPP6, DPT, DUSP9, ECRG4, EDN3, EDNRB, EGF, EHF, ELF5, EMCN, ENTREP1, ERBB4, ERG, F11, F8, FABP4, FAM107A, FAM167A, FAM3B, FAT4, FAXDC2, FBLN5, FCN3, FGF1, FGF2, FGL2, FHL1, FMO2, FOLR1, FOSB, FOXI1, FREM1, FXYD1, FXYD4, GCOM1, GDF10, GGT6, GHR, GIMAP6, GIMAP8, GNG11, GPC3, GPD1, GPIHBP1, GPM6A, GPR146, GPRASP1, GRK5, GSTM5, GYPC, HBA1, HBA2, HBB, HEPACAM2, HHIP, HLF, HMGCS2, HPGD, HRG, HSD17B6, HSPB6, HSPB7, HSPB8, ID4, IGFBP6, IGSF10, IL33, INMT, IRX1, IRX2, ITIH5, ITM2A, JAM2, KCNJ1, KCNJ10, KCNK3, KIAA0408, KIT, KLF2, KLHL13, KLK7, KNG1, L1CAM, LDB2, LEPR, LGI3, LIFR, LIMS2, LIPH, LMO3, LMOD1, LPL, LRRC2, LRRK2, LYVE1, MAMDC2, MAOB, MAPK4, MARCO, MASP1, MATN2, MCEMP1, MFAP4, MGAT3, MME, MMRN1, MMRN2, MRGPRF, MSRB3, MT1F, MT1G, MT1H, MT1M, MTURN, MUC15, MYCT1, MYH11, MYOC, NDNF, NELL1, NPHS2, NPR1, NR3C2, NRK, NTRK2, OGN, PALM2AKAP2, PALMD, PAMR1, PCK1, PCOLCE2, PDE2A, PDE5A, PDGFRA, PDK4, PDZD2, PEBP4, PEG3, PGM5, PI16, PID1, PIK3C2G, PKHD1L1, PLA2G4F, PLA2R1, PLAC9, PLCL1, PLP1, PLSCR4, PPARG, PPARGC1A, PPP1R1A, PRDM16, PRELP, PROS1, PRX, PTGDS, PTGIS, PTH1R, PTPN21, PTPRB, RAMP2, RAMP3, RANBP3L, RASL11B, RBP4, RDH5, RELN, RHCG, RNF150, ROBO4, RTKN2, S1PR1, SAMD5, SCARA5, SCN4B, SCN7A, SCNN1B, SCNN1G, SELP, SEMA3G, SEMA6A, SEMA6D, SERPINA5, SERTM1, SFRP1, SH3BGRL2, SHE, SHROOM4, SLC12A1, SLC12A3, SLC13A2, SLC19A3, SLC1A1, SLC22A3, SLC26A7, SLC2A4, SLC4A1, SLC4A4, SLC60A1, SLC6A4, SLC9A3, SLC9A4, SLIT2, SLIT3, SOD3, SORBS1, SOSTDC1, SPRY2, SRPX, STX11, SVEP1, SYNE1, SYNM, SYNPO2, TCEAL2, TCF21, TEK, TFAP2B, TFCP2L1, TGFBR3, THRB, TMEM100, TMEM132C, TMEM213, TMEM45B, TMEM47, TMEM52B, TMPRSS2, TNNC1, TNXB, TSPAN7, TSPAN8, UMOD, VEGFD, VEPH1, VIPR1, VSIG2, VTCN1, WASF3, WIF1, WNK4, XPNPEP2, ZBTB16
Column: thnov07p2888s3.docx-1-Name
Caption: Supplementary table (S6-S7)  Click here for additional data file

Genes (500): ABCA6, ABCA8, ABCA9, ABCG2, ABI3BP, ACACB, ACADL, ACKR1, ACP3, ACTG2, ADAMTS5, ADAMTS8, ADAMTSL4, ADGRD1, ADGRF1, ADH1A, ADH1B, ADH1C, ADIPOQ, ADRB2, AHNAK2, AKR1C2, ALDH1A2, ANGPT1, ANGPTL1, ANGPTL7, ANK2, ANKRD29, ANLN, ANXA3, AOC3, AOX1, APOC1, AQP2, AQP4, AQP6, AQP7, ARHGEF15, ASF1B, ASPM, ATAD2, ATOH8, ATP1A2, ATP6V0A4, ATP6V0D2, ATP6V1B1, AURKA, AURKB, BIRC5, BTNL9, BUB1, BUB1B, C14orf132, C14orf180, C16orf89, C1QTNF6, C1QTNF7, C7, CA4, CA9, CACNA2D2, CALB1, CALML3, CASR, CAV2, CAVIN2, CBX7, CCBE1, CCDC69, CCL14, CCL21, CCN5, CCNA2, CCNB1, CCNB2, CD300LG, CD36, CDC20, CDC45, CDC6, CDCA2, CDCA3, CDCA5, CDCA8, CDH3, CDK1, CDKN2A, CDO1, CDT1, CENPF, CENPU, CEP55, CES1, CFD, CFL2, CFTR, CGNL1, CHL1, CHRDL1, CKS2, CLCNKA, CLCNKB, CLDN10, CLDN16, CLDN19, CLDN5, CLDN8, CLEC14A, CLEC3B, CLIC5, CNN1, CNTN1, COL10A1, COL11A1, COL17A1, COL23A1, COL4A6, COL6A6, COL7A1, COMP, COXFA4L2, CPAMD8, CPED1, CRHBP, CRTAC1, CRYAB, CST1, CTHRC1, CWH43, CXCL12, CXCL14, CXCL2, CYP4B1, CYYR1, DAAM2, DENND2A, DEPDC1, DES, DIPK2B, DLGAP5, DMD, DMRT2, DNASE1L3, DPP6, DPT, DTL, DUSP9, E2F1, ECRG4, ECT2, EDN3, EDNRB, EGF, EGLN3, EHF, ELF5, EMCN, ENTREP1, EPN3, ERBB4, ERG, ESM1, ESRP1, ETV4, EXO1, EZH2, F11, F8, FABP4, FAM107A, FAM111B, FAM167A, FAM3B, FANCI, FAT2, FAT4, FAXDC2, FBLN5, FCN3, FEN1, FGF1, FGF2, FGL2, FHL1, FMO2, FOLR1, FOSB, FOXI1, FOXM1, FREM1, FXYD1, FXYD4, GCOM1, GDF10, GGT6, GHR, GIMAP6, GIMAP8, GINS1, GJB2, GNG11, GPC3, GPD1, GPIHBP1, GPM6A, GPR146, GPRASP1, GRHL2, GRK5, GSTM5, GTSE1, GYPC, HBA1, HBA2, HBB, HEPACAM2, HHIP, HILPDA, HJURP, HLF, HMGB3, HMGCS2, HMMR, HPGD, HRG, HS6ST2, HSD17B6, HSPB6, HSPB7, HSPB8, ID4, IGFBP6, IGSF10, IGSF9, IL33, INMT, IQGAP3, IRX1, IRX2, ITIH5, ITM2A, JAM2, KCNJ1, KCNJ10, KCNK3, KIAA0408, KIF11, KIF14, KIF18B, KIF20A, KIF23, KIF2C, KIF4A, KIFC1, KIT, KLF2, KLHL13, KLK6, KLK7, KNG1, KPNA2, L1CAM, LAD1, LDB2, LEPR, LGI3, LIFR, LIMS2, LIPH, LMNB1, LMO3, LMOD1, LPL, LRRC2, LRRK2, LYVE1, MAD2L1, MAMDC2, MAOB, MAPK4, MARCO, MASP1, MATN2, MCEMP1, MCM10, MCM2, MCM4, MELK, MFAP2, MFAP4, MGAT3, MKI67, MME, MMP1, MMP11, MMP13, MMP9, MMRN1, MMRN2, MRGPRF, MS4A15, MSRB3, MT1F, MT1G, MT1H, MT1M, MTURN, MUC15, MYBL2, MYCT1, MYH11, MYOC, NCAPG, NCAPH, NDC80, NDNF, NECTIN4, NEK2, NELL1, NME1, NPHS2, NPR1, NR3C2, NRK, NTRK2, NUF2, NUSAP1, NXPH4, OGN, PAFAH1B3, PALM2AKAP2, PALMD, PAMR1, PAQR4, PBK, PCK1, PCLAF, PCOLCE2, PDE2A, PDE5A, PDGFRA, PDK4, PDZD2, PEBP4, PEG3, PGM5, PI16, PID1, PIK3C2G, PITX1, PKHD1L1, PKMYT1, PLA2G4F, PLA2R1, PLAC9, PLCL1, PLK1, PLP1, PLSCR4, PPARG, PPARGC1A, PPP1R1A, PRAME, PRC1, PRDM16, PRELP, PROM2, PROS1, PRR15, PRX, PSAT1, PTGDS, PTGIS, PTH1R, PTPN21, PTPRB, PTTG1, PYCR1, RAB25, RACGAP1, RAMP2, RAMP3, RANBP3L, RASL11B, RBP4, RCC1, RDH5, RECQL4, RELN, RHCG, RNF150, ROBO4, RRM2, RTKN2, S100A2, S1PR1, SAMD5, SAPCD2, SCARA5, SCN4B, SCN7A, SCNN1B, SCNN1G, SELP, SEMA3G, SEMA6A, SEMA6D, SERPINA5, SERPINB5, SERTM1, SFRP1, SH3BGRL2, SHE, SHROOM4, SIM2, SLC12A1, SLC12A3, SLC13A2, SLC19A3, SLC1A1, SLC22A3, SLC26A7, SLC2A1, SLC2A4, SLC4A1, SLC4A4, SLC60A1, SLC6A4, SLC7A5, SLC9A3, SLC9A4, SLIT2, SLIT3, SOD3, SORBS1, SOSTDC1, SPAG5, SPP1, SPRY2, SPTBN2, SRPX, STC2, STRA6, STX11, SUSD4, SVEP1, SYNE1, SYNM, SYNPO2, SYT7, TACC3, TCEAL2, TCF21, TEK, TFAP2A, TFAP2B, TFCP2L1, TGFBR3, THRB, TK1, TMEM100, TMEM132A, TMEM132C, TMEM213, TMEM45B, TMEM47, TMEM52B, TMPRSS2, TMPRSS4, TNNC1, TNS4, TNXB, TOP2A, TP63, TPX2, TRIB3, TRIM29, TRIP13, TROAP, TSPAN7, TSPAN8, TTK, TUBB3, TYMS, UBE2C, UBE2S, UBE2T, UHRF1, UMOD, VEGFD, VEPH1, VIPR1, VSIG2, VTCN1, WASF3, WIF1, WNK4, XPNPEP2, ZBTB16, ZWINT
Column: thnov07p2888s2.xlsx-Table_S4-Unnamed_1; thnov07p2888s2.xlsx-Table_S5-Table_S5_Student_s_t_test_within_each_cancer_type; thnov07p2888s2.xlsx-Table_S11-Table_S11_Clinical_correlations_among_different_tumor_types
Caption: Supplementary table (S1-S5, S8-S12)  Click here for additional data file

Paper: PMC5562223
